Paper: PMC8147305
Gene lists read by software from the paper's tables and supplementary files (Rummagene). Names were converted to human gene symbols, whatever the organism studied; row order is not kept.

Column: pjab-80-054.nxml--Cytokine
Caption: effect of MDL-A on cytokine activities, the effect on other cytokines were also tested (**Table VIII**)  The effect of madindoline A on cytokine activitiesIL-2IL-3IL-4IL-6IL-8IL-11TNFNGFG-CSF
Genes (7): IL11, IL2, IL3, IL4, IL6, NGF, TNF
